Paper: PMC9886283 (part 34 of 238)
Gene lists read by software from the paper's tables and supplementary files (Rummagene). Names were converted to human gene symbols, whatever the organism studied; row order is not kept.

Column: Table1.XLSX-target_module_up_symbol-Unnamed_209
Caption: Click here for additional data file
Genes (2475): AACS AAGAB AAMDC AARS1 ABCA1 ABCA2 ABCF3 ABHD10 ABHD3 ABHD4 ABHD6 ABR ACAA1 ACACB ACAN ACAP2 ACAT1 ACLY ACOT11 ACOT9 ACOX3 ACSF2 ACSL5 ACTA2 ACTL6B ACTR10 ACVRL1 ADA ADAM10 ADAM11 ADAM15 ADAM17 ADAM30 ADAMTS6 ADAMTSL4 ADAT1 ADCY3 ADCY6 ADGRB1 ADGRB2 ADGRE5 ADGRG1 ADK ADRA2C ADSL ADTRP AFG2B AFG3L2 AGAP1 AGAP2 AGGF1 AGO2 AGPAT4 AGPAT5 AGPS AGR2 AGTR1 AIDA AIRIM AJAP1 AK1 AKAP1 AKAP17A AKAP3 AKAP8 ALDH18A1 ALDH5A1 ALDOA ALG12 ALG6 ALOXE3 AMDHD2 AMMECR1 AMT ANAPC1 ANAPC15 ANGPT2 ANGPTL2 ANGPTL7 ANKEF1 ANKMY1 ANKMY2 ANKRA2 ANKRD12 ANKRD2 ANKRD6 ANO2 ANP32A ANP32B ANP32E ANTKMT ANXA3 ANXA5 ANXA7 AOC2 AOPEP AP1B1 AP1G1 AP2S1 AP4S1 AP5Z1 APBA2 APBB1 APBB2 APBB3 APC APEX2 APOL1 APPBP2 APRT AQP5 AQP9 ARHGAP10 ARHGAP24 ARHGAP32 ARHGDIA ARHGDIB ARHGEF10 ARHGEF15 ARHGEF2 ARHGEF7 ARHGEF9 ARID3B ARID4A ARL14 ARL15 ARL2 ARL3 ARL4C ARL6IP1 ARL6IP5 ARMC7 ARMC9 ARMCX5 ARMH3 ARPC1B ARPC5L ARRB1 ARSA ARSD ART3 ART4 ASAP1 ASAP2 ASAP3 ASCC3 ASF1B ASNS ASPN ATAD2 ATG2A ATG2B ATIC ATN1 ATOSB ATP13A1 ATP1A1 ATP1A3 ATP2B2 ATP2B3 ATP2C1 ATP5F1A ATP5F1D ATP5MC1 ATP5PB ATP6V0A1 ATP6V1B2 ATP6V1C1 ATP6V1E1 ATP6V1F ATP7A ATRNL1 ATXN2L AUH AURKA AVPR1A AZI2 AZIN1 B3GALT4 B4GALT4 B4GAT1 BACE2 BAG2 BAG6 BANF1 BATF3 BAZ1A BBIP1 BBS9 BCAT2 BCL10 BCL11A BCL2A1 BDH2 BEGAIN BET1L BFSP1 BICDL1 BIN2 BIRC2 BIRC5 BLCAP BLM BLMH BLNK BMI1 BMP5 BMP6 BMPR1A BMS1 BNC1 BNIP3 BORCS6 BRAP BRCC3 BRD7 BRMS1 BRSK2 BRWD1 BSDC1 BSN BTBD1 BTG1 BTN3A3 BUB1 BUB1B BUB3 BUD23 BUD31 BYSL BZW1 BZW2 C11orf58 C12orf43 C1QA C1QBP C1orf159 C1orf174 C1orf21 C1orf35 C2 C2CD2L C2CD5 C2orf72 C3orf18 C5AR1 C6orf62 C9orf78 CA4 CA8 CAB39L CACNA1A CACNA1C CACNA1D CACNA1G CACNA1I CACNB1 CACNB4 CACNG2 CACYBP CADM3 CALCOCO1 CALD1 CALU CALY CAMK1 CAMK1D CAMSAP1 CAP1 CAP2 CAPG CAPN2 CAPNS1 CAPRIN1 CARMIL1 CARS1 CASC3 CASD1 CASP1 CASP10 CASP2 CASP9 CAV1 CBFA2T3 CBFB CBLB CBR3 CBS CBX3 CCDC134 CCDC186 CCDC22 CCDC57 CCDC81 CCDC9 CCL16 CCL2 CCL8 CCNA1 CCNA2 CCNB2 CCND1 CCND2 CCNF CCNL1 CCNL2 CCR2 CCR4 CCR7 CCS CCT3 CCT4 CCT7 CD151 CD2AP CD2BP2 CD36 CD40 CD5 CD58 CD68 CD74 CD84 CD86 CDC123 CDC25A CDC25B CDC25C CDC37L1 CDC42BPB CDC42EP1 CDC42EP3 CDC45 CDC7 CDCA3 CDCA4 CDCP1 CDH13 CDH2 CDH20 CDH22 CDIP1 CDK1 CDK19 CDK3 CDK5R1 CDK6 CDK7 CDKL3 CDKN1A CDKN1C CDKN3 CEBPD CEBPZ CELSR1 CEMIP2 CENPA CENPM CENPN CENPT CEP104 CEP112 CEP15 CEP162 CEP170 CEP170B CEP43 CEP55 CEP83 CERK CERT1 CES1 CFAP44 CFAP45 CFAP46 CFB CFP CHD5 CHEK1 CHEK2 CHM CHMP2A CHMP6 CHMP7 CHN1 CHORDC1 CHP1 CHRD CHRDL1 CHST12 CHST2 CHSY1 CIAO3 CIB1 CIDEA CIITA CIRBP CIRSR CIT CKAP2 CKAP5 CKS2 CLCF1 CLCN6 CLDN5 CLEC16A CLEC1A CLEC2B CLEC5A CLIC5 CLINT1 CLN5 CLN6 CLTC CLUL1 CMTM6 CNIH1 CNKSR2 CNOT1 CNOT7 COA1 COASY COBL COCH COIL COL13A1 COL6A2 COL8A2 COL9A1 COLGALT1 COLGALT2 COMMD3 COPB1 COPS8 COQ10B COQ2 COQ3 COQ8A CORO1A CORT COX5A COX7A2L CPE CPLX2 CPM CPNE6 CPQ CPSF4 CPVL CREB3L2 CRELD1 CRELD2 CRHR1 CRISP2 CRLF3 CRTAP CRTC1 CRYZ CRYZL1 CSDC2 CSE1L CSF1 CSF2RB CSRNP2 CSTB CSTF2T CTDSP1 CTF1 CTH CTNNAL1 CTNND2 CTPS1 CTRL CTSH CTSS CTTN CUBN CUL5 CUL7 CUX2 CXADR CXCL1 CXCL10 CXCL8 CXCL9 CXCR4 CYB561 CYB5R1 CYB5R3 CYBA CYFIP1 CYLD CYP19A1 CYP1B1 CYP27A1 CYP2D6 CYP2R1 CYP4F11 CYTH1 CYTH4 DAG1 DARS1 DAXX DBF4B DBN1 DCAF17 DCAF4 DCLK2 DCPH1 DCPS DCTN3 DCTN4 DCTN5 DCTPP1 DCUN1D2 DCX DDB2 DDR1 DDX10 DDX18 DDX19A DDX39A DDX42 DDX49 DDX54 DDX60 DEAF1 DEK DENND4A DENND6B DENR DEPDC5 DET1 DFFA DGKG DGKQ DGLUCY DHDDS DHODH DHRS7 DHRS9 DHX15 DHX58 DHX8 DIMT1 DIP2C DIPK2B DIS3 DKK1 DKK3 DLC1 DLEC1 DLX5 DMTF1 DNAH17 DNAI4 DNAJA2 DNAJC15 DNAJC7 DNAJC9 DNALI1 DNM1 DOCK3 DOCK5 DOCK9 DOHH DOK5 DONSON DPAGT1 DPF3 DPH2 DPM3 DPP4 DPYD DPYSL3 DR1 DRAP1 DRC3 DRG2 DRICH1 DSG1 DTL DTX3 DUOX1 DUSP10 DUSP11 DUSP26 DUSP3 DUSP7 DUT DYNC1LI1 DYNC2H1 DYNLL1 DYNLT3 DYRK1A DYRK2 DYRK3 E2F3 E2F6 EBLN2 EBP ECH1 ECHS1 ECM1 EDC3 EDEM1 EDN3 EFCC1 EFEMP2 EFNB1 EFR3B EGFR EGR1 EHD1 EHF EIF1AX EIF2B1 EIF2S1 EIF2S2 EIF3F EIF3K EIF4A3 EIF4B EIF4EBP1 EIF4EBP2 ELAVL4 ELF1 ELL ELL2 ELMO1 ELOVL1 ELOVL2 ELOVL4 ELOVL5 ELP5 EMC2 EMC3 EMD EMILIN1 EML2 EMP2 ENDOG ENPP4 ENTREP1 ENTREP2 EPAS1 EPB41L2 EPHA2 EPHA3 EPHA5 EPHX1 EPM2A EPN3 EPPK1 EPRS1 EPS8L1 ERAP2 ERBB3 ERBB4 ERBIN ERCC5 ERN1 ERO1A ERO1B ERP29 ESRP1 ETFB ETV3 ETV6 EVL EXO1 EXOSC4 EXOSC8 EXOSC9 EYA3 F10 F3 FABP3 FABP5 FABP7 FADS3 FAIM FAIM2 FAM110D FAM114A1 FAM131B FAM169A FAM216A FAM234B FAM3C FAM50A FAN1 FANCL FAP FAS FASTKD5 FAT1 FAT2 FAU FBLN2 FBN1 FBN2 FBXL7 FBXO22 FBXO38 FBXO42 FBXW2 FBXW4 FCGR2A FCGR2C FCMR FDFT1 FEM1B FEN1 FERRY3 FEZF2 FGD6 FGFR2 FH FIBP FILIP1L FIRRM FJX1 FKBP14 FKBP3 FKBP5 FLI1 FLII FLNA FLNB FNDC3B FOLR1 FOSB FOSL1 FOXC1 FOXC2 FOXF2 FOXJ3 FOXK2 FOXO4 FPR3 FRAT2 FRMD4B FRMPD1 FRMPD4 FRS2 FRY FUCA1 FUT1 FXYD6 FXYD7 FYCO1 FZD1 G3BP2 G6PC3 GAB1 GABARAPL2 GABBR1 GABBR2 GABRA4 GABRB1 GAD2 GADD45A GAK GALNT11 GALNT7 GALT GAPVD1 GARRE1 GAS7 GATA3 GATA6 GATD3 GBP1 GCA GCC2 GCHFR GCKR GCLC GCLM GDAP2 GDE1 GDF10 GDI1 GDPD5 GEMIN2 GFOD1 GFPT1 GGA2 GGH GID4 GID8 GIMAP4 GINS1 GJA5 GLB1L GLCE GLG1 GLI1 GLOD4 GLRX GLRX3 GLT8D2 GLUL GLYR1 GM2A GMFB GMIP GMPPA GNA11 GNA15 GNAI1 GNB1L GNB5 GNG13 GNG5 GNL3L GNPDA1 GOLGA3 GOLPH3 GON4L GP5 GPAA1 GPATCH1 GPATCH2L GPATCH8 GPD1L GPM6B GPNMB GPR132 GPR157 GPR162 GPR176 GPR183 GPR19 GPR22 GPR37L1 GPR63 GPSM3 GPX3 GRAMD4 GRB10 GRB2 GREM1 GREM2 GRIA1 GRIN1 GRM1 GRM3 GRM5 GRP GRTP1 GSDMB GSPT1 GSR GTF2A2 GTF2B GTF2H1 GTF2H5 GTF3C4 GTPBP2 GTSE1 GUF1 H2AC13 H2AC6 H2BC12 H2BC5 HACD2 HACD3 HAND2 HAPLN2 HARS1 HAS2 HAUS3 HBB HBP1 HCCS HCFC2 HDAC2 HDAC6 HDDC2 HEATR3 HECTD3 HERPUD1 HES2 HEXB HGF HHEX HIBCH HIF3A HIGD2A HIKESHI HINFP HJURP HLA-C HLA-DRA HLA-DRB1 HLTF HMGCR HMMR HNRNPA2B1 HNRNPA3 HNRNPD HNRNPF HNRNPH3 HNRNPL HOMER1 HOMER3 HOXA10 HOXA11 HOXA3 HOXA4 HOXA6 HOXB3 HOXB7 HOXC6 HOXD9 HP HPCAL4 HPGDS HPRT1 HPS4 HPS5 HPSE HRAS HS2ST1 HSBP1 HSD17B11 HSD17B12 HSD17B14 HSD17B6 HSF2 HSF4 HSP90AB1 HSP90B1 HSPA14 HSPA4 HSPBP1 HSPD1 HTN3 HTR1E HTR2A HUS1 HYAL4 HYOU1 IARS1 IARS2 IBTK ICAM1 ICAM3 ICAM4 ICAM5 ICE2 ICMT ICOSLG ID2 IDE IDH1 IDS IDUA IER3 IFI27 IFI44 IFIT3 IFNAR1 IFRD1 IFT140 IFT22 IGF1R IGF2BP2 IGF2R IGFBP2 IGFBP4 IGFBP6 IKBKB IKBKE IKZF1 IKZF2 IKZF3 IL10RA IL15RA IL1RN IL24 IL27RA IL2RG IL3RA IL4R IL6ST ILKAP IMP3 IMPA2 IMPDH2 INHBA INHBB INKA2 INPP4A INPP4B INPP5E INSIG1 INTS11 INTS15 INTS5 IP6K2 IPO5 IPO9 IQCB1 IQCE IQSEC1 IQSEC2 IQSEC3 IRAK1 IRAK4 IRF2 IRF3 IRX5 ISCU ISG15 ISG20 ISG20L2 ITCH ITGA2 ITGA3 ITGA4 ITGA5 ITGB5 ITIH3 ITPA ITSN1 JADE1 JADE2 JADE3 JAM2 JHY JOSD1 JPH2 JPT1 JTB JUN KALRN KANK3 KANSL2 KAT5 KAT6B KAT8 KATNIP KCNA1 KCNAB3 KCNB1 KCNC1 KCNC4 KCNJ3 KCNJ8 KCNJ9 KCNK5 KCNMA1 KCNMB1 KCNMB2 KCNN1 KCTD14 KCTD17 KCTD3 KDM2A KDM5A KDM6A KDM6B KEAP1 KERA KHDC4 KHDRBS1 KIAA0040 KIAA0232 KIAA0319 KIAA0753 KIAA1549L KIF14 KIF15 KIF18B KIF1A KIF1B KIF20A KIF21B KIF23 KIF5A KIFC1 KIT KLC1 KLF11 KLF5 KLHDC8A KLHL18 KLHL21 KLHL26 KLHL9 KLK1 KLK11 KLRF1 KMT5B KNL1 KNOP1 KNTC1 KPTN KRT32 KRT6A KYNU LACTB2 LAIR1 LAMB1 LAMB3 LAMB4 LAMP3 LAMTOR3 LAPTM4A LARS1 LASP1 LATS1 LBH LBR LCN2 LCP1 LDAH LDHA LEPR LEPROT LEPROTL1 LETMD1 LGALS4 LHFPL6 LIG1 LILRB2 LIN37 LINS1 LIPA LMBR1L LMBRD1 LMO1 LONRF3 LOXL2 LPAR3 LPCAT4 LPGAT1 LPXN LRBA LRFN3 LRP1 LRP10 LRP1B LRPAP1 LRRC1 LRRC32 LRRK1 LSAMP LSM2 LSM3 LSM4 LSM5 LSM6 LSS LST1 LY6H LY9 LYN LYRM1 LYRM4 LYST LYZ M6PR MACF1 MACROD1 MAD1L1 MAD2L1 MAEA MAF MAGED1 MAGEH1 MAGEL2 MAGI2 MAGOH MAGOHB MAK16 MAL MAMLD1 MAN2C1 MANEA MANSC1 MAP1LC3B MAP2 MAP2K2 MAP2K3 MAP3K11 MAP3K13 MAP3K4 MAP3K5 MAP3K6 MAP3K7 MAP4K3 MAP4K5 MAPK11 MAPK1IP1L MAPK8IP1 MAPK8IP2 MAPKAPK2 MARK1 MAST1 MAST2 MATCAP2 MAU2 MAZ MBD4 MBNL1 MBTD1 MBTPS1 MC4R MCC MCM5 MCM9 MCOLN1 MCRS1 ME1 ME2 MEAF6 MEAK7 MECR MED1 MED14 MED17 MED20 MED24 MED28 MED8 MEF2C MELK METAP1 MGAT2 MGAT3 MGAT4A MGST2 MIA2 MICAL1 MICAL2 MICAL3 MICALL1 MICB MID2 MKI67 MKLN1 MLEC MLYCD MMP1 MMP12 MMP17 MMP24 MMP27 MMRN2 MMS19 MN1 MNS1 MOAP1 MOB3B MOCS1 MOK MORC3 MOXD1 MPP1 MPPED1 MPRIP MPZL1 MR1 MRFAP1L1 MRNIP MRPL12 MRPL13 MRPL19 MRPL20 MRPL23 MRPL33 MRPL42 MRPS11 MRPS33 MRPS34 MRPS35 MRTFA MRTFB MS4A2 MSH6 MSL2 MSRA MSRB2 MT1M MTA2 MTCH1 MTCH2 MTCL2 MTFR1 MTHFD2 MTHFD2L MTHFS MTM1 MTMR1 MUC5B MVB12B MVK MVP MX2 MXD1 MXD3 MXI1 MXRA5 MYBPH MYC MYCBP MYCBP2 MYCL MYH7B MYH9 MYL12A MYL4 MYL5 MYLIP MZF1 MZT2A N4BP3 NAA15 NAALADL1 NABP1 NACC2 NADSYN1 NAGK NALF1 NAMPT NANS NAP1L1 NAP1L2 NAPA NAT10 NAV3 NBR1 NCALD NCAM1 NCAPG2 NCAPH NCF2 NCOA2 NCOA3 NDC1 NDRG4 NDUFA1 NDUFA3 NDUFAF1 NDUFAF3 NDUFB5 NDUFB7 NDUFC1 NDUFS2 NECAP2 NEDD4 NEK4 NEK9 NELFCD NEMP1 NET1 NETO2 NEU3 NEUROD6 NF2 NFATC2IP NFATC3 NFATC4 NFE2L2 NFE2L3 NFIL3 NFKB1 NFKB2 NFKBIB NFKBIE NFKBIL1 NHERF2 NHP2 NIBAN1 NINL NIP7 NIPA2 NIPBL NIPSNAP1 NIT2 NLE1 NLGN3 NME4 NMI NMNAT2 NOAZFP NOC2L NOC3L NOL3 NOL9 NOTCH1 NOTCH4 NOVA2 NPC1 NPEPL1 NPHP4 NPM3 NPR3 NPTX1 NPTXR NR1H2 NR2F2 NR5A2 NR6A1 NRF1 NRG2 NRIP1 NSF NSMAF NSMCE4A NT5C2 NT5DC3 NT5E NTRK2 NTSR2 NUCLEOLIN NUDT13 NUP107 NUP133 NUP160 NUP205 NUP42 NUP58 NUP62 NUP88 NUPR1 NUSAP1 NXF1 OCRL ODR4 OGFOD2 OGFOD3 OGG1 OLFM1 OMD OPA1 OR10H3 OR12D2 ORAI2 ORC2 OSBPL2 OSBPL3 OSGIN1 OSTF1 OTUB1 OTULINL OVOL2 OXSM OXTR P2RX4 P2RX7 P2RY14 P4HA2 PA2G4 PABPC4 PACC1 PACSIN3 PAFAH1B1 PAFAH2 PAICS PALB2 PANX1 PAPSS1 PAQR3 PARM1 PARP12 PARP4 PATZ1 PAX3 PBLD PBXIP1 PCBP1 PCBP2 PCDHA9 PCDHB12 PCGF1 PCGF3 PCSK6 PCSK7 PCYT1B PCYT2 PDCD6 PDCD6IP PDE10A PDE1B PDE4B PDE5A PDE6D PDE7B PDGFA PDGFRA PDGFRB PDIA4 PDIA6 PDK2 PDK3 PDK4 PDPK1 PDPR PDXK PDZD7 PEBP1 PER2 PEX1 PEX11A PEX2 PEX5 PFAS PFKL PGAP1 PGAP6 PGLS PGM1 PGRMC1 PHB1 PHF21A PHIP PHKA1 PHKA2 PHKG2 PHYHIP PIAS4 PIBF1 PIGC PIGF PIGL PIGQ PIGT PIK3CD PIK3IP1 PIK3R3 PIK3R5 PILRA PIM1 PINK1 PIP4K2B PISD PITRM1 PITX2 PKD1 PKD2 PKNOX1 PKP2 PLA2G12A PLA2G15 PLA2G4C PLA2G6 PLA2R1 PLCB3 PLCG2 PLCXD1 PLEKHA1 PLEKHA6 PLEKHH3 PLK1 PLPPR1 PLPPR4 PLS1 PLSCR1 PLSCR3 PLTP PLXNA2 PLXNB2 PLXND1 PMF1 PMM2 PMVK PNKP PNP PNPLA2 PNPLA3 PNPLA6 PNRC1 POGLUT1 POLA1 POLA2 POLD1 POLE2 POLM POLR2D POLR2E POLR2G POMGNT1 POMP POMT1 POP5 POPDC2 POSTN POU6F1 PPARD PPARG PPAT PPCDC PPFIA3 PPIE PPIF PPIL2 PPM1H PPP1CA PPP1CB PPP1CC PPP1R10 PPP1R11 PPP1R12A PPP1R12B PPP1R13B PPP1R13L PPP1R15A PPP1R37 PPP2R2A PPP2R3A PPP2R5E PPP3CA PPP6R1 PRAMEF10 PRC1 PRCP PRDM10 PRDX1 PRDX3 PRDX4 PRELP PRG4 PRIM2 PRKCB PRKCD PRKCI PRKCQ PRKCZ PRKG1 PRKX PRMT2IP PRPF18 PRPF19 PRPF38B PRPF40A PRPF6 PRPS2 PRPSAP1 PRR14 PRR15L PRR36 PRRC1 PRSS12 PRSS16 PSAT1 PSD3 PSKH1 PSMA3 PSMA7 PSMB4 PSMB8 PSMC6 PSMD12 PSMD14 PSMD3 PSMD8 PSME1 PSME3 PTDSS2 PTGES2 PTK2 PTK2B PTMA PTPN1 PTPN14 PTPN2 PTPN21 PTPN7 PTPRA PTPRH PTPRN2 PTPRO PTTG1 PUM2 PUS7 PXMP2 PXN PYCR1 PYGL QKI QPRT QSER1 RAB11FIP1 RAB11FIP2 RAB17 RAB1A RAB1B RAB21 RAB26 RAB31 RAB3A RAB40C RAB5A RABAC1 RABEP1 RABGAP1L RABIF RACGAP1 RAD17 RAD23B RAD52 RAD54L RAD9A RAE1 RANBP10 RANBP3 RANBP6 RAP1A RAP1GAP RAPGEF3 RAPGEF5 RAPGEFL1 RARRES1 RASAL1 RASGRF1 RASGRP3 RASL10A RASL12 RASSF2 RBBP4 RBKS RBM10 RBM14 RBM15 RBM15B RBM23 RBM26 RBM28 RBM34 RBM6 RCAN2 RCBTB2 RCHY1 RCN2 RCOR3 RDH11 RDH5 REC8 REEP4 RELB RER1 RETREG2 RFC2 RFK RFNG RFTN1 RFWD3 RFX2 RFX3 RFXAP RGL2 RGS13 RGS17 RGS3 RGS6 RHEB RHOA RHOBTB3 RIC3 RIMS2 RIOK3 RIPK1 RMC1 RMND5A RNASEH2A RNF10 RNF11 RNF122 RNF126 RNF128 RNF19A RNF2 RNF208 RNF216 RNF25 RNF43 RNF5 RNMT RNPS1 RORC RPA1 RPA4 RPAP2 RPE RPF1 RPGRIP1L RPL14 RPL15 RPL18 RPL3 RPL32 RPL35 RPL35A RPL36 RPL36AL RPL37A RPL39L RPL41 RPP30 RPP38 RPP40 RPRM RPS12 RPS15A RPS21 RPS27 RPS27A RPS27L RPS3 RPS6KA1 RPS6KA2 RPS7 RPS8 RPSA RRAGC RRM1 RRP12 RRP1B RRP8 RSF1 RSRP1 RTCA RTP4 RTRAF RUBCN RUBCNL RUFY1 RUSC2 RUVBL2 RXYLT1 S100A11 S100A9 S1PR5 SAC3D1 SACS SALL2 SAMD14 SAMD4B SAMHD1 SAR1A SATB1 SC5D SCAMP3 SCARA3 SCARB1 SCARB2 SCFD1 SCG2 SCN1B SCN2B SCN4A SCN7A SCP2 SCRG1 SCRN3 SCYL2 SDC3 SDF4 SDHD SEC14L5 SEC16A SEC23IP SEC31A SEC61A1 SEC61A2 SEC62 SEC63 SEH1L SELENOT SELL SELPLG SEMA4C SEMA4D SEMA6B SENP3 SERF2 SERINC1 SERINC3 SERINC5 SERP1 SERPINA1 SERPINB1 SERPINB13 SERPINB6 SERPINB7 SERPINE2 SERTAD2 SETBP1 SEZ6L SF1 SF3B1 SF3B3 SF3B5 SFN SFPQ SFRP4 SFXN1 SGCB SGCE SH2B1 SH3BP2 SH3YL1 SHC1 SHCBP1 SHFL SHLD2 SIAH1 SIAH2 SIGLEC7 SIGLEC8 SIGLEC9 SIN3B SIRPA SIRT4 SIRT5 SIRT7 SKI SLC11A2 SLC12A4 SLC14A1 SLC19A2 SLC1A6 SLC22A17 SLC24A3 SLC25A1 SLC25A15 SLC25A23 SLC25A32 SLC25A44 SLC25A5 SLC26A2 SLC26A4 SLC27A3 SLC27A5 SLC27A6 SLC28A3 SLC29A3 SLC2A6 SLC31A2 SLC35A1 SLC35A3 SLC35F6 SLC37A4 SLC38A7 SLC39A6 SLC4A1AP SLC67A1 SLC6A11 SLC8A2 SLC9A7 SLCO1A2 SLIRP SLIT3 SLITRK2 SLK SMAD7 SMARCA5 SMARCC1 SMARCD2 SMG5 SMG9 SMIM7 SMIM8 SMNDC1 SMPD1 SMPDL3A SMPX SMS SNAI2 SNAP23 SNAP25 SNAPC1 SNAPC3 SNAPC4 SNCG SNIP1 SNRNP25 SNRNP40 SNRPA SNRPA1 SNRPB2 SNRPD1 SNRPF SNX11 SNX16 SNX17 SNX27 SNX3 SNX4 SNX6 SOAT1 SOCS2 SOCS7 SOD1 SORBS3 SORD SOS1 SOX13 SOX18 SOX2 SOX21 SOX3 SOX4 SOX5 SPAG4 SPAG5 SPAG9 SPARCL1 SPATA7 SPCS1 SPDL1 SPG11 SPG7 SPN SPP1 SPTLC2 SPX SQLE SQSTM1 SREBF1 SREBF2 SREK1IP1 SRF SRGAP3 SRGN SRP54 SRPK3 SRRT SRSF1 SRSF10 SRSF11 SRSF3 SRSF4 SRSF7 SS18 SS18L1 SSBP1 SSBP2 SSBP3 SSNA1 SSR1 SSR2 SSR4 SSX7 ST13 ST3GAL1 ST3GAL5 ST6GALNAC2 ST7 STAG3 STAM STAT1 STAT2 STAT3 STEEP1 STIL STK10 STK17A STMN1 STON1 STRAP STX10 STX12 STX16 STX2 STX8 STXBP1 STXBP2 STXBP3 STXBP5L STYK1 SUGP1 SUGP2 SULT1A2 SUN1 SUZ12 SV2A SV2B SWAP70 SYK SYMPK SYN1 SYNDIG1 SYNE2 SYNGR1 SYNGR2 SYNGR3 SYNJ1 SYNJ2 SYNPO SYP SYPL1 SYT11 SYT5 TAB2 TACC3 TACSTD2 TAF1C TAF5L TANC2 TANK TAPBP TARS1 TATDN2 TAX1BP1 TBC1D17 TBC1D2B TBC1D31 TBC1D5 TBC1D8 TBC1D8B TBC1D9 TBCD TBL3 TBP TBPL1 TBX1 TBX2 TBXA2R TCEAL9 TCERG1 TCF7 TCIM TDG TDP1 TDP2 TDRD7 TDRKH TECR TEDC2 TEF TEKT2 TENM4 TEP1 TERT TESC TESK1 TESK2 TET3 TEX10 TF TFAP2A TFR2 TFRC TGFBR2 TGIF2 TGOLN2 THBS2 THEMIS2 THOC2 THOC7 THRA THY1 TIMM17B TIMM23 TIMM8A TIMM8B TIMP4 TIPIN TIPRL TJAP1 TJP1 TK1 TLR5 TLR7 TM2D1 TM2D3 TM9SF2 TMBIM4 TMCC2 TMCO1 TMCO6 TMED10 TMED3 TMEFF1 TMEM11 TMEM144 TMEM14A TMEM158 TMEM183A TMEM185B TMEM204 TMEM222 TMEM242 TMEM248 TMEM39A TMEM39B TMEM50A TMEM50B TMEM53 TMEM59 TMEM74B TMEM80 TMEM97 TMOD3 TMPRSS4 TNFAIP1 TNFAIP2 TNFAIP3 TNFRSF10B TNFRSF12A TNFRSF17 TNN TNNT1 TNPO2 TNS1 TNS4 TOMM34 TOP1 TOP2A TOP2B TOPBP1 TOR1B TOX4 TP73 TPCN1 TPGS2 TPK1 TPP1 TPPP3 TPX2 TRAF3 TRAF6 TRAIP TRAM1 TRAPPC2 TRAT1 TREM2 TREX2 TRIB2 TRIM13 TRIM2 TRIM23 TRIM28 TRIM29 TRIM32 TRIM36 TRIM44 TRIM45 TRIM46 TRIM52 TRIM9 TRIP11 TRIP13 TRO TRPM2 TRPV2 TSEN2 TSG101 TSKS TSKU TSNAXIP1 TSPYL2 TST TTC13 TTK TTYH1 TUBA1B TUBA8 TUBB TUFT1 TULP4 TUT7 TXLNG TXNDC15 TXNIP TXNL4A TXNRD1 TYROBP U2AF2 UAP1 UBA52 UBAP2 UBE2C UBE2D3 UBE2D4 UBE3B UBE3C UBN1 UBP1 UBR2 UBR7 UBXN1 UBXN4 UBXN6 UCKL1 UCN UEVLD UFD1 UFM1 UGCG UGGT2 UGP2 ULK1 UMPS UNC5B UPF2 UQCR10 UQCRFS1 UQCRQ URB1 UROD USP1 USP11 USP12 USP2 USP22 USP27X USP39 USP4 USP7 UTP11 UTP20 UTP25 UTP3 UTP6 UTRN VAC14 VAMP4 VAMP8 VAV1 VAV3 VBP1 VCP VCPIP1 VEGFB VGLL4 VILL VPS13D VPS35 VPS35L VPS37C VPS4A VPS52 VPS53 VPS54 VPS8 VSNL1 WAPL WASHC3 WDR1 WDR12 WDR18 WDR26 WDR3 WDR41 WDR45B WDR70 WDTC1 WEE1 WFDC1 WHRN WIF1 WIPI1 WNT11 WNT4 WNT5B WNT6 WNT7A WSB2 XBP1 XPO1 XPO6 XPOT XRCC4 XRCC5 XYLT1 YAP1 YARS2 YES1 YIPF2 YME1L1 YPEL1 YPEL5 YRDC YTHDF2 YWHAQ YY1 ZBED5 ZBTB10 ZBTB11 ZBTB16 ZBTB17 ZBTB22 ZBTB33 ZBTB39 ZBTB7B ZC2HC1C ZC3H11A ZC3H13 ZC3H14 ZC3H15 ZCCHC10 ZCCHC8 ZCWPW1 ZDHHC4 ZER1 ZFHX2 ZFHX3 ZFP2 ZFPM2 ZFR2 ZFTRAF1 ZHX3 ZKSCAN3 ZKSCAN4 ZKSCAN5 ZMYM1 ZMYM2 ZMYND8 ZNF10 ZNF106 ZNF117 ZNF132 ZNF143 ZNF154 ZNF174 ZNF180 ZNF22 ZNF222 ZNF224 ZNF225 ZNF226 ZNF227 ZNF234 ZNF235 ZNF236 ZNF239 ZNF250 ZNF264 ZNF274 ZNF277 ZNF281 ZNF3 ZNF304 ZNF318 ZNF334 ZNF34 ZNF343 ZNF350 ZNF391 ZNF428 ZNF444 ZNF45 ZNF451 ZNF473 ZNF484 ZNF506 ZNF510 ZNF557 ZNF589 ZNF606 ZNF609 ZNF614 ZNF638 ZNF654 ZNF668 ZNF669 ZNF692 ZNF74 ZNF75D ZNF770 ZNF813 ZNF93 ZSCAN31 ZSCAN32 ZSCAN9 ZWILCH ZWINT ZXDC
